Paper: PMC7418519
Gene lists read by software from the paper's tables and supplementary files (Rummagene). Names were converted to human gene symbols, whatever the organism studied; row order is not kept.

Column: Table_2.xlsx-cfDNA_cohort_265_samples-Unnamed_8
Caption: least one clinically relevant genetic alteration (according to ClinVar) in the six tested genes (**Table S2**)  Click here for additional data file
Genes (5): ALK, BRAF, EGFR, KRAS, ROS1
